Source: Rummagene, which extracts columns of genes from supplementary tables. Genes are given as human symbols even where the study used another organism, and not in the table's order.

Genes (5): B2M GAPDH PDE5A PIGF RENBP
Column: jcm-10-05086.nxml--Gene_Symbol
Caption: and 60 °C for 1 min. TaqMan Probes used for RT-PCR are presented in **Table 1**  TaqMan probes used for RT-PCR in determination of the gene expression of selected angiogenic factorsPDE5AVEGF-APIGFRENBPCXCL8 (IL-8)GAPDHB2M

Paper: PMC8584603
